Source: Rummagene, which extracts columns of genes from supplementary tables. Genes are given as human symbols even where the study used another organism, and not in the table's order.

Genes (127): ST3GAL5 LRRTM3 ADAMTS5 DCHS2 NTRK3 GRIN2A TNC AMPH PRRX2 STXBP5L GJA5 SHISA2 ITM2A FLRT3 P3H3 BCHE HOXA10 COL5A2 GRIP1 PDGFRL FBLN2 DNAJC15 INHBA SLCO5A1 ABI3BP NCAM1 FNDC1 PLCL1 TGFB3 SFRP2 PTGS1 OLFML2B WNT16 TMEM100 PDLIM3 LUM ITGA11 ABCG1 GUCY1A1 ASPN P4HA3 HOXA13 THBS4 RNF152 PCK1 IGDCC4 LOXL3 ROS1 KIF26B HS3ST1 MAMDC2 BGN TNFRSF11B SEMA3D MMP10 CDH12 VASH2 TRPM3 RASSF2 MFAP4 CSRP2 OLFML3 GREM1 FZD1 CST1 LRIG3 SERPINF1 PDE8B MMP13 HELB IRX5 NOTCH3 MUC16 GPR34 MFAP5 DPYSL3 SPON1 ADGRB1 VCAN COL1A1 FIBIN C1QTNF3 HIVEP2 SPINK6 SLC1A6 CILP OLFML2A CHI3L1 ALOX15 ZNF521 MEDAG TCF4 VWC2 SVIL FBLN1 RHOBTB1 MYO7A COL8A1 COL8A2 AQP1 FBN1 SRRM4 ADAMTS4 COL1A2 DGKI COL16A1 CACNA1G ADAMTS16 CPXM2 CYP26A1 MOXD1 ARHGAP42 MMP3 ID3 ADAMTS6 PCSK5 CFI PCDH11X HEG1 THBS1 CTHRC1 TENM4 FILIP1L H1-0 ANGPTL1 MMP2 COL3A1
Column: 41598_2018_28297_MOESM2_ESM.xlsx-list-1-Unnamed_0; 41598_2018_28297_MOESM2_ESM.xlsx-list-1-SUPPLEMENTARY_TABLE_1
Caption: Dataset 1

Genes (18): NCAM1 WNT16 H1-0 CST1 RGS7 OLFML3 PLCL1 COL8A2 BCHE ADAMTS16 MUC16 AQP1 GPR34 PDGFRL SRRM4 MMP3 MMP10 GUCY1A1
Column: 41598_2018_28297_MOESM2_ESM.xlsx-list-2-Unnamed_0; 41598_2018_28297_MOESM2_ESM.xlsx-list-2-Unnamed_1
Caption: Dataset 1

Paper: PMC6030186
